Source: Rummagene, which extracts columns of genes from supplementary tables. Genes are given as human symbols even where the study used another organism, and not in the table's order.

Genes (81): ACIN1, ACTA2, ALDOA, ANXA1, APOA1, ATP5F1B, ATP5PB, ATP5PO, C1QBP, CLC, CLIC1, CREBBP, CTDP1, CYP1A2, DBI, DES, DPYD, EEF1A1, ENAH, EP300, FASN, FGA, FGG, FH, FNDC1, GOLGA8H, GRHL2, H1-3, H2BC13, H2BC14, H2BC18, H2BC3, H2BC5, H3-3A, HIBCH, HIRA, HMGCL, HMGN1, HNRNPU, IL33, KCNAB2, KIF11, KRT5, LMNA, LRRC27, MAML1, MDH2, MRGBP, MRPL47, MYH11, NADK, NIPSNAP3A, NIPSNAP3B, NUMA1, NUP93, OLFML1, PCNP, PLIN3, PSMA3, RPL10A, RPL11, RUNX1, S100A16, S100A8, S100A9, SCAF1, SCARB1, SERPINB3, SF3A1, SHPRH, SON, SPTB, SQOR, STAM, SUMO1, TCOF1, TF, TPR, TTC22, USPL1, ZNF483
Column: 12935_2020_1266_MOESM3_ESM.xlsx-p2p_list-STRING_protein
Caption: a highly profound network of the acetyl-proteins in cervical carcinogenesis (Fig. 5; Additional file **3**)  Additional file 3: Table S3. Protein–protein interaction (PPI) networks of proteins identified from differential peptides in the cervical tissues

Paper: PMC7247262
